Paper: PMC3219203
Gene lists read by software from the paper's tables and supplementary files (Rummagene). Names were converted to human gene symbols, whatever the organism studied; row order is not kept.

Column: bcr2862-S1.xls-Y2H_baits-Table_S1_Defined_Y2H_baits_for_12_proteins_in_the_FA_BrCa_signaling_pathway
Caption: RT-PCR using cDNAs derived from healthy lymphocytes, with the primers indicated in Additional file **1**  Additional file 1Y2H baits for 12 proteins in the FA/BrCa signaling pathway. Supplementary Table 1 containing details of the design of Y2H baits for 12 proteins in the FA/BrCa signaling pathway  Click here for file
Genes (12): USP1, H2AX, ERCC4, BLM, PALB2, ATR, BRIP1, ERCC1, CHEK2, TOP3A, TOPBP1, RAD51

Column: bcr2862-S4.xls-Y2H_results-Table_S4_Protein_physical_interactions_identified_through_Y2H_screens
Caption: and six novel, potential physical interactions were identified through the Y2H screens (Additional file **4**)  Additional file 4FA/BrCa signaling pathway components. Supplementary Table 4 containing details of known and potential FA/BrCa signaling pathway components identified through Y2H screens  Click here for file
Genes (8): ERCC4, USP1, TOP3A, BLM, PALB2, CHEK2, TOPBP1, ATR

Column: bcr2862-S4.xls-Y2H_results-Unnamed_5
Genes (8): ERCC1, PPHLN1, TSNAX, KPNA1, CHUK, MORF4L1, MLH1, NFKB1
